Paper: PMC12753232
Source: Rummagene, which extracts columns of genes from supplementary tables. Genes are given as human symbols even where the study used another organism, and not in the table's order.

Column: main.nxml-Table_1-Collagens
Genes (21): COL11A1 COL12A1 COL14A1 COL15A1 COL16A1 COL18A1 COL1A1 COL1A2 COL21A1 COL2A1 COL3A1 COL4A1 COL4A2 COL5A1 COL5A2 COL5A3 COL6A1 COL6A2 COL6A3 COL8A1 COL8A2

Column: mmc1.xlsx-human_combined_modified_peptide-Gene; mmc2.xlsx-human_combined_peptide-Gene; mmc3.xlsx-human_combined_protein-Gene
Genes (501): A2M ABI3BP ACAN ACAT1 ACTB ACTC1 ACTG1 ACTG2 ACTN1 ACTN4 ACTR2 ACTR3 ADAMTSL1 AEBP1 AHNAK AHNAK2 AHSG ALB ALDOA ALPL ANK1 ANPEP ANXA1 ANXA2 ANXA5 ANXA6 APOA1 APOB ARCN1 ARF3 ARF4 ARL6IP5 ARPC2 ARPC3 ARPC4 ASPN ATP5F1A ATP5F1B BAG2 BANF1 BGLAP BGN BST1 C1QTNF5 C3 C4BPA CACNA2D1 CAD CALD1 CALM1 CALR CALU CAPNS1 CAPZA2 CAPZB CAV1 CAVIN1 CCDC80 CCT2 CCT3 CCT4 CCT5 CCT6A CCT7 CCT8 CD44 CD59 CDH13 CFL1 CHAD CHCHD3 CIRBP CKAP4 CLEC3B CLTC CLU CNN1 CNN2 CNN3 COL11A1 COL12A1 COL14A1 COL15A1 COL16A1 COL18A1 COL1A1 COL1A2 COL21A1 COL2A1 COL3A1 COL4A1 COL4A2 COL5A1 COL5A2 COL5A3 COL6A1 COL6A2 COL6A3 COL8A1 COL8A2 COPA COPB1 COPG1 COPS3 CORO1C CRX CRYAB CSN1S1 CSRP1 CSTB CTSA CTSK CYB5R3 CYBRD1 DBN1 DCN DDOST DDX39A DEFA1 DES DPT DSTN DYNC1H1 EEF1A1 EEF1B2 EEF1G EEF2 EFEMP1 EFEMP2 EHD2 EIF4A1 EIF4A3 ELOVL1 EMILIN1 EMP1 ENO1 ERLIN2 F10 F13A1 F2 F7 FAU FBLN1 FBLN2 FBN1 FBN2 FBN3 FGA FGB FGF23 FGG FLNA FLNB FLOT1 FLOT2 FMOD FN1 FREM2 FSCN1 G6PD GAPDH GLB1 GNAI2 GNB1 GPX3 GSN GSTP1 H1-0 H1-4 H1-5 H2AX H2AZ1 H2BC11 H2BC5 H3-3A H3C1 H3C15 H4C1 HADHA HAPLN1 HBA2 HBB HK1 HNRNPA1L3 HNRNPA2B1 HNRNPA3 HNRNPAB HNRNPC HNRNPD HNRNPDL HNRNPH1 HNRNPH3 HNRNPK HNRNPL HNRNPM HNRNPR HNRNPU HP1BP3 HSP90AA1 HSP90B1 HSPA1A HSPA5 HSPA8 HSPA9 HSPB1 HSPG2 HTRA1 ILF2 ILF3 INPP5B IQGAP1 ITIH1 ITIH2 KCTD12 KHDRBS1 KPNB1 KRT1 KRT10 KRT14 KRT15 KRT16 KRT19 KRT2 KRT4 KRT5 KRT6A KRT8 KRT9 LAMA4 LAMA5 LAMB1 LAMB2 LAMC1 LDHA LDHB LGALS1 LGALS3 LIMA1 LMNA LMNB1 LMNB2 LOX LOXL1 LOXL2 LRP1 LRRC15 LTBP1 LTBP2 LUM MACROH2A1 MACROH2A2 MAP1B MATN2 MFAP2 MFAP5 MGP MME MMP2 MPRIP MPZ MRC2 MSN MVP MXRA5 MYADM MYH10 MYH11 MYH14 MYH9 MYL1 MYL12B MYL6 MYL9 MYO18A MYO1B MYO1C MYO1D MYO1E MYO6 MYO7B MYOF NEFL NEFM NEXN NID1 NID2 NONO NOP56 NOP58 NPM1 NT5E NUCLEOLIN OGN OLFML1 OLFML3 OMD OSTC P4HA2 P4HB PABPC1 PARP4 PCBP1 PCBP2 PCOLCE PDIA3 PDIA4 PDIA5 PDIA6 PFN1 PGK1 PHB2 PKM PLAC9 PLEC PODN POLR2H POSTN POTEI PPIA PPIB PPP1CB PRDX1 PRDX6 PRELP PRKDC PROC PRSS23 PTBP1 PTX3 PXDN PYGB RAB10 RAB1B RAB2A RAB5A RACK1 RALY RALYL RAN RAP1B RBMX RCN1 RCN3 RNH1 RPL10 RPL10A RPL11 RPL12 RPL13 RPL13A RPL14 RPL15 RPL17 RPL18 RPL18A RPL21 RPL22 RPL23 RPL23A RPL24 RPL26 RPL27 RPL27A RPL28 RPL29 RPL3 RPL30 RPL31 RPL34 RPL35A RPL36 RPL36AL RPL38 RPL4 RPL6 RPL7 RPL7A RPL8 RPL9 RPLP0 RPLP1 RPLP2 RPN1 RPN2 RPS10 RPS11 RPS12 RPS13 RPS14 RPS15A RPS16 RPS18 RPS19 RPS2 RPS23 RPS24 RPS25 RPS26 RPS27 RPS28 RPS3 RPS3A RPS4X RPS5 RPS6 RPS7 RPS8 RPS9 RPSA RRBP1 RSL1D1 S100A10 S100A11 S100A13 S100A6 S100A8 SEC23A SEPTIN2 SEPTIN6 SERPINF1 SERPINH1 SFXN3 SGCD SLC25A5 SLC25A6 SLC4A1 SND1 SNRPB SNRPD2 SNRPD3 SNRPE SOD3 SPP1 SPP2 SPTA1 SPTAN1 SPTB SPTBN1 SRP14 SRPX SRPX2 SRSF3 SSBP1 SSR3 SSR4 STOM STT3A SUN2 SURF4 SYNCRIP SYNE3 TAGLN TAGLN2 TCP1 TGFB1 TGFBI TGM2 THBS1 THBS2 THSD4 THY1 TINAGL1 TLN1 TMED10 TMED2 TMEM43 TMOD3 TNC TNN TOP2B TPM1 TPM2 TPM4 TPSB2 TRA2B TSPO TUBA1A TUBA4A TUBB TUBB2A TUBB3 TUBB4A TUBB4B TUBB6 TUFM TXN U2AF1 UBB UPF1 VCAN VCL VDAC1 VDAC2 VDAC3 VIM VTN VWF YWHAB YWHAE YWHAQ YWHAZ
